Source: Rummagene, which extracts columns of genes from supplementary tables. Genes are given as human symbols even where the study used another organism, and not in the table's order.

Genes (684): LIMK1, R3HCC1L, SLC17A9, HIF1AN, CYBA, RER1, PDCD6, MRPL55, GBP1, CACNB1, GGA1, UQCRH, MAN2B1, MAFG, REEP5, TOR1AIP1, PTPN23, MTARC2, OGDH, AKNA, TAP1, SNAPC2, ENO1, EIF4B, TMEM161A, BCL2L13, RNASEK, RTCB, ATP2A3, MIDEAS, ZNF574, SCAND1, MRPL18, ERAP2, COX7A2, TPRG1L, HERC3, PSMB6, DUSP2, IDI1, ARRDC1, KCTD20, SNRPN, COA4, NUDT21, LIPG, EIF2S1, PABPC3, WASF2, CFL1, HNRNPH2, TAF1C, NUAK2, MYBBP1A, TMED4, SQOR, FUNDC1, MTX1, ACAT2, UROD, LY6E, SYNGR2, NUCB1, NAA10, PDZD11, PGAP3, ESF1, TMEM205, ERVK3-1, ABT1, ESYT1, JAK3, RNPS1, BCL9, SUPT16H, IER2, COG4, EEF1B2, B4GALT1, PGK1, RORA, AIM2, SERTAD1, TXN, EXOSC7, PLP2, ACAA2, USP20, RAC2, DEDD, IP6K2, HSD17B10, FADD, ATP6V1E1, COPS7B, RPS7, IGLL5, SIRT2, SIGLEC10, WAS, TFE3, ZBTB26, NELFA, PLEK, SEC61B, KLK1, ARHGAP45, SLC35B3, TNS1, CCNL1, RIOK1, MRPS6, BRPF3, THEMIS2, TBCB, NDUFA2, SARS1, ANXA6, LATS1, KIF5B, MECR, CTDSP2, EIF3F, CNR1, SEC11A, KLHL21, CANX, MAP4K1, LDLRAP1, THOP1, NONO, NDUFA6, PSMB3, ANKRD12, WBP1, PHF12, HLTF, SIPA1, TMEM63A, PRRC1, TPMT, RB1, E2F4, NDUFB11, MRM3, TRIM41, LRBA, SEMA4A, PRRC2A, FOXO4, SERF2, NDUFS5, RGS19, MRI1, H4C3, CDC123, DNAJC3, SACK1G, MRPL27, RNF40, POLA2, ATP5F1C, PHB1, MRPL46, CHCHD3, ARPC5L, RSU1, TMEM242, SLC25A6, WWP2, IER5, ZNF559, PDE6D, ATP5PD, COX4I1, TRAPPC4, TRAPPC6A, NDUFA11, RAB7A, GDI1, IKBKE, TBC1D9B, VPS37A, DGUOK, ZC3H18, PDAP1, TRMT112, PSMA7, POLR2L, ERP29, ATP5IF1, GGA3, L3MBTL1, TAPBP, PIK3CD, RAD23A, MRPL54, SPIB, FCRLA, FCGR2B, HBS1L, FLYWCH1, CNOT2, PIGR, GRIN3A, GRAP, VAMP1, TESK1, RPS11, OSGEP, UBAP2L, HPS1, ZNF671, PSME2, AK2, COPS5, TPP1, LRP10, SEC11C, DGCR6L, CIAO2B, AGBL2, SCIMP, SSR4, TOMM5, CCT3, S100A10, AFTPH, ELOF1, FERMT3, SUZ12, PARK7, DDT, DLGAP4, RIN3, SRPRB, GYS1, SRP14, COX7B, MRPS7, CBL, CTDSP1, RPS16, DUS2, MRPL15, KMT2D, GNL2, RPL19, RPS6KA4, AKT2, RHEBL1, IFI35, RPS15A, FKBP8, PIAS1, PSMD10, ANXA11, HSPG2, CUEDC2, PUM1, NDUFB9, TTC1, TTC31, GMEB2, BORCS7, RPP30, ROMO1, VAV1, ATP6V1D, MAPK1IP1L, UQCR10, UBE2V1, SRGN, TRAF7, PGM2, KCNAB2, TNFRSF14, CD247, MED16, GRHPR, NTHL1, PSME3, INTS5, TTC5, SNX11, PCCB, NPC2, TOMM6, ATP13A1, VAMP8, PSMB7, EPN1, RASAL3, ARPC1B, PLEKHA5, AHNAK, EIF6, EHD1, PIAS4, DCTN1, FH, CHP1, CD44, MTHFD1, PRDX3, BRAT1, PCBP1, CPNE5, MED29, GNG7, UBA1, CELSR2, RASSF5, YWHAB, SIL1, ADA2, EIF3I, RPS14, MUC4, RPS9, PPRC1, CD99, CRIP1, MRPL51, GINM1, C11orf24, EXOC8, LSM1, SYK, BCOR, CNDP2, LILRA4, LRTM3, GOT2, SP2, VOPP1, KCTD21, ATF6B, ARID1A, FDPS, COX5A, HMGN4, DPF3, RBM8A, RANBP3, NDUFA9, RPL18, TRUB2, MYL6, CCDC86, TPT1, RPSA, IL18BP, ATXN2L, SULT1A1, GSK3B, ANGEL1, FURIN, RNF126, ARL16, RPL35, UXT, RIPOR1, TAF6, ISG15, TARS2, SELENOK, EIF3K, INTS3, GPX4, NAGA, BID, SLC3A2, MRPL40, PRPS1, DHRS4, CORO1A, PRELID1, DKC1, PYCARD, TEPSIN, TBC1D17, SOD1, ZNF581, SMIM26, NOP16, SPCS1, LARS1, MRPS11, NPIPA1, NMRK1, MPHOSPH8, POP5, ALKBH6, NAA80, ANAPC5, TNIP1, HIPK2, ECH1, ABHD14A, MED24, ACE, IFI30, DNM2, RABAC1, LDHB, RPL5, FIS1, SRSF3, CR2, UBL5, CCDC167, ATP5MG, NCAPD2, ATR, PSMA2, TOB2, ANKRD36, UBA52, CLIC1, RPL4, COA3, CARD16, ATP5F1B, COX6A1, FAM53B, NCKAP5L, HMGXB3, PRPF31, PRR7, PMVK, ORAI2, COX5B, COTL1, EIPR1, CNN2, ARHGAP17, GFUS, IGF1R, NDUFB3, ARCN1, MNAT1, RPL14, ITGB1, PABIR1, CSGALNACT1, HINT1, ATP1B3, PLGRKT, ATP5PB, PXN, RNF38, MRPS12, SRI, CENPT, PLEKHO2, PRKCSH, NCOA3, SRP54, PLD1, PHACTR4, EIF5A, C19orf47, MYC, IFNAR1, BST2, C1QTNF6, EIF4EBP2, VDAC3, PDRG1, PSMC1, UBE2G2, SMG9, SUPT5H, ANXA2, HEXA, AP2S1, UTP25, TRAF3IP3, RAB5B, SKP1, RHBDD2, CD58, PRDX1, TRA2B, RBM3, PML, LAMTOR2, NDUFB6, PCED1A, SNRNP200, GTF3C5, PLEKHG2, SRGAP2, PPP2R5D, ATP5MJ, IRF4, TMEM87A, TRAFD1, GSTP1, IL23A, PLCB2, ZNF394, BCAP31, PHF1, THYN1, MRPL16, RPL13, ERAP1, ZNF207, PRR13, FUNDC2, NHP2, SLC35A4, ASAH1, NXF1, MARK2, CDK16, ZCCHC17, ARID3B, SNRPD2, NDUFA3, ODC1, ATF7IP, SEM1, PIK3C2B, AHDC1, C2orf68, KRTCAP2, NFYA, IFFO1, ATF7, RPN2, DEDD2, NDUFS1, SPCS2, PNOC, SLC25A19, PAK1IP1, KLRD1, PAPSS1, DAD1, S100A4, MYLK, SNRPA, RPS18, TRIM14, TPI1, HMGA1, MAP4K2, INPP5K, DCAF5, ZNF607, CCNI, SCYL1, MYL12A, ZNF646, MEA1, RNF41, YJEFN3, ELOB, AGO3, RPL7L1, TMEM175, NDUFB10, TOR3A, SEC61G, NUTM2D, NDUFB8, MRPS9, CAD, GSTO1, ZDHHC5, SH2D3C, SNRPC, LMF2, BCL2L1, RAB24, HTATIP2, POMP, LRPAP1, SSNA1, PSMF1, NDUFAF1, STK11IP, TTC39C, UQCRQ, SERPINB6, LAMTOR1, PARP15, LAIR1, CDKAL1, LARP7, CARF, LSR, AP1G2, TMEM258, COX6C, TMED1, SAMD10, RREB1, CHPF2, RNF167, NDUFB2, S100A8, HBP1, NDUFA13, RAB8A, EYS, MAP4, OAZ2, ATXN10, PDPR, CD63, CD53, SOX4, RPL28, OAS1, PTCD3, MAN2B2, AHSA1, PCSK5, SDHC, GRN, TFEB, LAMTOR4, NOP10, GSTM1, BUB3, AURKAIP1, USF3, BOLA2B, NEK6, CLN6, CTC1, KPNA2, LRRK1, UNC13D, NDUFB7, SSBP1, PSMC5, S100A9, ZNF592, NOL12, LY86, DPP8, SLC75A1, DOK3, CYB561D2, COXFA4, DDX39B, SRSF2, NMI, MLLT11, PRR3, CCNH, CREB3, EEF2, BCAS4, NDUFV2, RPL38, WDR83OS, STYXL1, COX7A2L, JTB, MYDGF, MTCL2, NLRC5, IL2RB, PIEZO1, RPTOR, TAF5L, TRIM62, LRCH4, EOLA2, TNFRSF1B, KHSRP, HDAC1, UNC119, GNA13, JCHAIN, PACS1, MRPL10, DDX39A
Column: 41467_2020_16217_MOESM10_ESM.xlsx-BC_positive_module-Supplementary_Data_7_Gene_names_in_modules_determined_by_WGCNA_in_B_cells_of_ZIKV-infected_patients
Caption: analyzed cell populations. As demonstrated in Fig. 5a, Supplementary Fig. 3a, and Supplementary Data **7**  Supplementary Data 7

Genes (661): HMOX2, ACP5, RNF13, ATG5, CBX7, TECR, DARS1, PIP4K2A, UFC1, CLNS1A, TIMM17A, KARS1, UBE2L3, NEMF, TMEM33, UBQLN2, ATG4A, NEU1, PSMA6, NDUFA12, ARHGAP27, HIKESHI, NDUFA8, PIDD1, COX14, FBXO7, ELF1, ECHDC1, METTL23, HSPE1, EMC4, SF3A3, MESD, SPI1, TOB1, EPC1, METTL26, RHEX, HDAC5, BAG6, ZDHHC20, CAST, PFDN5, PARL, WDR13, SUGP2, PPM1G, SET, SAP18, TMA7, LMAN2, PSMD4, CBX5, SIVA1, SARAF, TRMT6, RPL36AL, TCF20, LAPTM5, LAT2, WASHC3, SLC7A6OS, OGT, DAPP1, PRMT2, PFDN1, CCDC120, TRAPPC3, CD27, ELP3, POLR2G, ETS1, PSMA4, AUP1, GEMIN7, SF3B6, XKR8, SNRNP40, LOC102723553, LDOC1, TSFM, COIL, NOL6, HAX1, PPP2R3C, ACAT1, MRPS5, ZNF621, ANP32E, MTX2, MICOS10, CTSC, BCCIP, KIFAP3, RANBP9, RECQL, CACYBP, USP34, LPP, COPS9, WDR75, NOL7, MED15, MRTFA, AFF1, CDK4, PRMT1, EDC4, PBDC1, CRBN, PTPN1, MRPL14, DDIT3, DNAJC8, BAZ2A, REL, IRAG2, SIPA1L3, CYLD, ALDH9A1, SAMSN1, ICAM2, FGD3, ATP11C, ZUP1, HACL1, DEGS1, EIF2B1, PDCL3, ACTB, NR4A1, ZHX2, PPP1R7, RBM23, CLASP1, NUMB, MAU2, PHAX, IMP3, PABPC1, MRPS21, NUP210, ZMIZ2, EPRS1, DDX54, APOBEC3F, CDCA7L, SASH3, DDX50, SRP19, PARP6, ATG13, CPSF3, GCC2, HSPA5, HMGB2, DPY30, MAT2B, EVI2B, CRYL1, COPB2, EED, NUDC, CRTAP, CWC15, TMEM216, TNS3, GYPC, TOR2A, PTP4A1, TAPBPL, COPS4, ANKRD13A, CHMP2A, PSMC2, VCP, RNF113A, CD79A, NCSTN, THAP4, TARS1, STARD3, KIF20B, PNPLA8, EXOSC8, PREX1, HIBCH, RPL18A, EDEM2, NOP58, IFT25, MAP2K5, MPEG1, PQBP1, SH3BGRL3, TRIM8, RPL36A, CTDSPL2, GPX1, PRKCE, ZBTB25, POU2F2, IRF2, RAMAC, SLC25A3, DLD, GABARAP, CLASRP, DNAJC4, MED10, ADI1, MEGF8, COX6B1, UQCR11, LIMS2, HNRNPR, ZFP3, R3HDM4, PNRC2, ATG9A, ANKLE1, GPR65, SPDYE3, CREB1, PSMB1, BMI1, NFKBIZ, KCTD13, NDUFS2, CDKN2D, RBM12, TMED9, GSN, TAX1BP1, LASP1, SYNGAP1, ATP5PF, GMFG, PSMC3, MAPK8IP3, MEF2D, FASTKD2, POLR1D, ERH, ERCC2, WDR62, PRMT2IP, TMEM14B, MRPL28, NUDT19, CYB5R3, MTHFR, PCCA, RESF1, SMIM10L1, PCIF1, PAF1, ARK2N, ABCD1, RBM25, CHMP5, FTSJ3, SF3B1, GMPR2, ZNF213, TRIM34, MFN2, MRPL22, PHF11, SLTM, VPS35, NAA20, MITD1, NOSIP, WDR74, ARPC2, POLR2A, ZDHHC24, MAPRE1, NSMCE2, LDB1, CDV3, RO60, ING4, FAM120C, TLE5, MAPKAPK2, PEBP1, BUD23, DYNLL1, ETFA, H2AZ1, ZNF211, VPS29, CD81, GPN3, FKBP3, ARPC3, TMEM273, ANXA4, KLHL20, TSSC4, AACS, FXYD5, ANXA2R, RBM42, LGALS1, PGAM1, CPSF1, SMARCB1, ZC3H15, ACP1, NAP1L1, PRPSAP2, CAPN1, ATP6V1F, ERAL1, NAP1L4, HSF1, ATP5MF, RBX1, HDDC2, CKLF, TMEM59, MED22, NUDT16L1, SAR1A, TMEM208, BCL2A1, C1orf159, CMTM6, NDUFA1, MAP2K3, TSLIG1, RNF44, SELENOF, RPF1, HSPA9, AP1B1, MRPL24, PMPCB, CBX1, ANXA7, TMEM256, AATF, ARID5B, FKBP5, ZNF296, ZC3H12A, GPSM3, FBXW7, FKBP1A, COMMD8, ATP5MC1, CIB1, UCP2, RAN, AP2A1, AGBL5, RBM6, ALOX5AP, PPP3CA, BAZ1A, ERGIC1, MYO9B, HARS1, PSMD12, KYNU, PRDX5, ZNF319, PIN4, RPS19BP1, AP5Z1, OSTC, H1-3, CAMK1D, SIK2, NCKAP1L, CIAO2A, HIP1R, CLDN15, EDF1, RPRD2, ZNF830, EMC7, SUB1, EMC3, PDHB, SPOP, PSMD13, EML3, SFXN3, PHPT1, HDAC7, SSB, MKKS, GUCD1, JRK, APH1A, APOOL, TTC7A, BEX4, ECHS1, ATP5F1E, SAP130, ST6GAL1, SELENOH, NHERF1, FHIP2B, TMC8, MRPL13, ARMC8, DENND4B, ATP5F1A, CHMP7, ELK1, EIF3J, TCF3, ATG2A, ATXN7L3, OSTF1, NBPF14, WDR45B, PSMD6, GPI, CLDND1, TBCC, TSC22D2, TPR, ZFP36L2, SRRM2, NCLN, ARRDC3, ABHD14B, PDE4B, PSMD9, AP3S1, KIAA0319L, TUBB4B, SGSH, DECR1, VSIR, PPHLN1, ENTPD1, FBXO44, YBX1, PIGT, CD19, MAGT1, MAP4K4, RHOH, MDN1, PSMD14, FAU, HDHD2, ARL6IP5, RCSD1, TP53INP1, GNAI2, PAIP1, COX16, DPP9, LARGE2, CD86, CLPTM1, NEDD8, C6orf89, TGOLN2, MRPL11, GABARAPL2, APOBEC3G, PTDSS1, LSM5, SLC25A20, NFIC, USP21, PSMD7, FOXJ2, SRPRA, PHF5A, TSG101, EIF2S2, USP7, MKRN2, HELZ2, NUDT9, BRK1, PNPLA2, GTF3A, PNP, ZMPSTE24, TMCO1, SCAMP2, ARID4A, TMUB1, LSM10, BIK, OTUD1, DTYMK, TNFSF10, APBB1, BRMS1, DDX41, TMEM94, TMEM9B, PNPLA6, UBE2L6, PTEN, IMPA1, CXCL16, SETX, NGLY1, PSMB5, WDTC1, HLA-DOB, KMT2A, ISG20, PSMB8, HUWE1, IFITM1, CD52, C2orf69, ZCRB1, AARSD1, RHOG, PAIP2, EAPP, MED11, ZC3H7B, COMMD7, DDX1, CYCS, AK6, MRPS18C, SERPINB1, DDHD1, PNRC1, SFI1, ATP6V0B, COQ5, BLNK, BLOC1S1, PSMB10, SLC7A1, EID1, PHF20, DNAJB11, LBH, RHBDF2, CCT5, OCIAD2, PSMC4, INTS7, ARID5A, PLEC, CDC42SE2, KRABD3, ATRAID, PSMA3, CTNNBL1, RAD21, ARL4C, CHORDC1, RAB1B, DR1, IAH1, TAFAZZIN, JPT1, NIPSNAP1, PDHA1, IL10RA, PPIG, EMB, RPA2, POLRMT, NOP53, TMEM109, SNRPD3, PFKP, TALDO1, ATG3, SNRPG, TNFRSF17, WFS1, ATP5PO, ATP5MK, NFAT5, SCAF4, TBC1D10A, ABCA7, PLD3, SNX4, COPS3, ZNF765, INTS9, ZC3H3, HCLS1, AZIN1, CEACAM21, MSN, DTX2, VPS26A, FAM168A, RASSF1, ARLN, PEF1, NDUFAB1, TCIRG1, GLO1, H2AC6, ANAPC7, TMEM60, SSPN, RHOT2, ATP6V0E1, ERLEC1, ITGA4, ZNF267, TIMMDC1, CBX6, NOTCH1, MDP1, TXNIP, TSC2, SRCAP, EBP, KPNB1, CNPY2, UBIAD1, PIGQ, EIF4G2, POLL, NSMCE1, ESD, NAE1, ATP5ME, ABI1, DYNLT1, PSD4, PRPF40A, PSMB9, CUTA, C14orf119, HEATR3, ATF4, CCDC12, BRD2, PELP1, CHCHD2, ZNF664, CCDC47, TNFAIP3, UBA7, RPS10, SLC39A13, CIAPIN1, MYO18A, PITPNB, FMNL3, MIGA2, SRP72
Column: 41467_2020_16217_MOESM10_ESM.xlsx-BC_positive_module-Unnamed_1
Caption: analyzed cell populations. As demonstrated in Fig. 5a, Supplementary Fig. 3a, and Supplementary Data **7**  Supplementary Data 7

Genes (482): DBI, RDH11, SS18L2, PIP5K1C, SH3TC1, TTC19, CPSF6, FLOT2, UCHL5, SLIRP, JMJD1C, LMAN2L, MYL12B, MED21, CHAD, SF1, DELE1, DNAJB6, TMED8, AP2B1, CFAP92, CES2, PSMA1, MRNIP, OXA1L, ACBD3, TCERG1, INPP5D, CAPZA1, ACADM, BZW1, TMEM14C, DPH3, PRR14, RAD17, CD3E, FSAF1, CXCR4, MAP1LC3B, UBE2W, RTN4IP1, NUP88, MUC12, RBBP7, KDM5A, EZH1, SGTA, TCF7, FCHSD1, B4GALT7, RBM19, NBEAL2, NCKAP1, RPS27L, SH2D3A, DHRS7, ZNF445, FSIP2, JUP, MED14, DDX17, MINK1, TRIAP1, UFM1, PAQR3, IQCN, BICD1, PARM1, CRTC3, MOB3B, CAPZA2, PEDS1, PPARD, SLC35E2B, RSL24D1, SPTAN1, RDH16, CD6, CCDC32, HIGD1A, EHMT2, WDR48, PCM1, BCL7A, DNAJB9, LRRIQ3, AIMP1, ARPC5, IFNLR1, LAMTOR5, MRPS35, CNOT3, DRAM2, HSPA4, ATRX, ATG16L2, PLAGL1, RANBP10, KAT7, H4C14, PDCD10, SLC12A6, THUMPD1, DCAF13, TTYH3, FLCN, HNRNPA1L3, PIP4K2B, NRSN2, ATXN1L, NHSL2, PPP6R1, FIG4, CD69, USP39, INTS1, ABHD10, ATP2B4, PAX6, BRIX1, CACNA1C, DIP2A, SERPINB9, PRPF3, SLC50A1, PAFAH1B2, PPP6C, ATN1, CUX1, SCAP, PYGO2, ATP6AP2, TYRO3, CLK1, SMIM30, XRCC4, RBM39, SYMPK, TPM3, ADK, DENND1C, CAMK2D, ANP32A, AGPAT1, CD180, PRKAB1, USP15, MORF4L1, ZNF687, CCT4, HNRNPH3, PDPK1, MAP3K8, ADAM10, VNN2, USP5, RAP1B, HAUS5, SEPTIN7, NKIRAS2, BSDC1, H1-2, RBM14-RBM4, LIMD2, NIFK, MIA3, TMBIM4, DENND3, RGP1, USP10, HMGN3, ATOSA, TMEM106B, GLA, ATXN2, VPS18, SMG5, CD37, KSR2, ZNF644, GRPEL1, PIBF1, XRCC6, HECA, PAK2, NDUFS3, TRPV1, DCAF16, MDH1, EIF4A3, MTIF3, AAAS, ZNF700, RNF10, LZTR1, KATNA1, PRLR, IFITM2, DDX42, POP4, CHERP, SPATA2, ALG12, FNTA, KANSL2, RNF146, ASNSD1, POLR3GL, MICAL1, UBR5, PRPF40B, PTPN2, TBC1D13, N4BP3, PDE12, USB1, ADSL, PRF1, TMEM50A, DDX21, PPCS, HSD17B1, UQCRC2, COPZ1, B9D2, DUSP6, MAPK7, MFSD1, UBE2O, MROH1, TSTD1, GGPS1, XRN1, H3-3A, YWHAZ, ACOT11, NAIP, TPST2, DNAJA1, GPR18, JMJD7-PLA2G4B, SPINT2, CRAT, CUL1, DNTTIP2, ITGB8, FLII, SLFN5, CFAP20, FKRP, WDR5, FAM32A, TLK1, HNRNPH1, GALNT16, SEC22B, VTA1, VBP1, ZNF460, NCOA5, BTAF1, WTIP, EIF2B3, FARS2, CRTC1, MYO19, ZC3H12B, ING3, SELENOT, IQGAP1, SH3BGRL, MGMT, TANK, MLF2, MACF1, SDHA, ARHGAP4, RC3H1, ZNF335, STAT5A, SETD1B, CS, ARHGEF18, ABHD17B, RTF2, BTNL9, EIF5, EP300, TFPI, ERP44, PRDM2, SRSF5, ZNF764, ERGIC2, NDUFS4, SUMO1, MPC2, KDM6B, FRK, EEF2K, MX1, CHD9, CD83, TIMM22, TP73, MAVS, SFT2D1, UTP18, OSBPL2, TOP2B, IPO8, CYTIP, RNF4, SCFD1, POU2F1, CIITA, CRNKL1, AMD1, TMEM185A, PHACTR1, MLLT1, LYPLAL1, MYL5, HLA-E, ZNF844, BRD3OS, LTV1, METAP2, PEX14, STX17, PPP2CA, CBLL1, METAP1D, SACM1L, CAPS, RHPN2, ENG, PRCP, PAN3, PIP4K2C, SPNS1, NMD3, MYADM, RPL12, SCP2, MCL1, XRCC5, MRPL32, POLR1G, SNRNP25, COMMD3, NUDT1, ARPC4-TTLL3, RPA3, CAB39, CASP2, VEZF1, GTF2B, STX16, UFSP2, TNFRSF13C, NUDCD1, YME1L1, XPC, CTR9, IVNS1ABP, CENPC, PET100, CCNF, GRK2, SZT2, HAT1, USP16, SNX2, IL16, HMGB1, SMG7, TBC1D15, ANAPC13, CMSS1, ZNF816, C5orf22, PKD1, UBB, PPP1CB, DYNLT3, JKAMP, BCL11A, ANKRD36B, SLC41A1, RAB1A, FOSB, ASTE1, MFN1, VPS51, COQ10B, CLEC2B, CLEC18C, DDX5, P2RY8, SAMD9L, MON1B, MED25, FTL, GANAB, ZBTB39, BCAS2, RNF139, OSBPL10, FOXO1, BCL3, EPS15L1, POR, PSMD1, PUM2, KLF4, ANKRD52, FOS, CHCHD7, CELF2, CTSS, NCKIPSD, LCK, ZC3H14, CALCOCO1, PHKB, SAMM50, ARPIN-AP3S2, FHL1, DCHS1, TAF9, LPAR5, CCDC28A, ZNF410, CDC5L, TASP1, RNFT1, VAMP2, PMAIP1, HMGN2, C16orf54, ELP2, GHITM, PTPN14, LSM3, FAM107B, ASCC3, DGKD, PANK4, DESI1, SNAPC4, ZBTB33, IQCB1, CLEC17A, SLC44A2, PHF8, CALM2, C1orf56, RFC2, ZER1, GTF3C6, KLF8, NME1-NME2, ORMDL1, TAF7, ATP6V1G1, CCR7, SP100, AMBRA1, SLC30A4, STIM1, UBE2B, C1orf198, CIC, COPA, PTS, COCH, CCDC88C, MS4A1, ZBTB4, HSP90AA1, TOMM22
Column: 41467_2020_16217_MOESM10_ESM.xlsx-BC_positive_module-Unnamed_2
Caption: analyzed cell populations. As demonstrated in Fig. 5a, Supplementary Fig. 3a, and Supplementary Data **7**  Supplementary Data 7

Genes (287): EEFSEC, ZNF143, THOC2, SIGLEC14, YLPM1, BCL9L, NOL4L, VRK1, RPL13A, ZNF672, NHSL1, CAMTA2, RAB11B, IRF8, RPS6KB2, ZYX, VMA12, SDK2, RNF123, GLRX, DXO, TMEM184B, TRIP4, PPIA, CAPG, CYB5D1, PEX26, PER1, ITGA1, RELB, LTB, RAB6A, LILRB2, BCL6, PTK2B, CELSR1, PRUNE1, KCNA3, SULT1B1, RAB31, CREBBP, SLC35A1, RPAP1, PLA2G6, CHD2, STRN4, MTMR7, ADAM22, SARNP, BICRA, NCAM2, PLD5, ZNF774, TEX9, LYPLA2, NUP214, ATP6V0E2, DDX24, UNC80, PIGO, ERF, MYH9, CHPF, RPS6KA1, RNF20, SIN3B, VPS52, BCL2L11, CD14, SREBF2, NEK4, HECTD3, TUFM, OSBPL7, PRPF6, TTLL3, ITPK1, RHOXF2B, KCTD10, NXT1, DNHD1, SVOP, XYLT2, FCMR, REEP4, CLCN7, NAV1, WNT10A, S100A11, CD22, STOML2, DPH1, RPL11, BLTP2, ABCA2, WWC3, CNOT6L, SAT1, PITPNM2, MYBL2, ELF4, TUBA1C, ZNF587B, POLDIP3, NAA40, ATXN7L3B, USP22, APBB3, VPS45, OSTM1, MIPOL1, EBF1, TUBA1A, FLNB, RABL2A, CORO7, PTOV1, ZNF674, BMP3, ECE1, CD84, LRRN2, ZNF384, STAT6, MARCKSL1, MAN2C1, CDC42EP2, RPL35A, TFCP2L1, POM121, SCD, RAI1, STAT3, PPP1R3E, ARHGAP33, ULK3, DECR2, IL27RA, SNX27, SOX6, CDIP1, FAAP100, POLR2M, ACTL6A, ZNF567, QRICH1, NAA60, PPT1, SORBS3, STK10, IRS1, AKAP19, AHNAK2, MGRN1, RPL34, GHDC, PRSS16, RGS16, SLC2A6, AP5B1, SRGAP1, CTBP1, MUC16, HERPUD1, PDE3B, GADD45B, P3H1, ZNF350, MAPT, SH3BP2, PSAP, TP53I11, GMIP, RPS21, PAX5, CSDE1, ARHGEF2, ORC3, PORCN, DPF2, MAMLD1, HLA-F, ABCC10, PTCD2, CNTNAP3B, KIAA0040, BTG1, KPNA1, TMEM268, FARP1, BET1L, ZNF622, BIRC6, WDR24, CNKSR1, ILF2, EXPH5, KIAA1958, VASH2, GRK3, APP, CDC37, TUBB4A, OPRL1, ARHGDIA, RAD54L2, PNN, MAP3K9, LTBP4, LZTS2, LTB4R, SKIC3, TMEM170B, NGDN, S100A6, FCHO1, GARRE1, MOV10, SMARCC2, RUSF1, RPL9, TIGD1, TRAF1, SEC24C, ZHX3, VAT1, HCFC1, SUOX, ARHGEF1, RHOF, TBX6, POTEE, SHKBP1, PCLO, EIF4A1, ARAP1, SLC27A4, CHID1, LRRC58, EMC1, SERTAD2, PRPF8, SEC24B, FAM117A, SMN2, GORASP2, RCOR3, TONSL, PSKH1, LOC102724428, CC2D1B, TBC1D25, NDUFS6, NOL8, R3HDM1, SHFL, REXO1, AMER1, GAK, HGS, STK40, ZDHHC9, ITGAL, POU2AF1, ICAM1, ALKBH3, GATC, CDK6, ZFP36L1, KATNB1, TAOK2, ZNF524, NDOR1, SRC, MAP1S, VPREB3, RPLP2, COG1, TRAM2, MAP3K11, LRRC7, MC1R, SCARB1, SYNPO2, TLE1, RPL23, PLA2G2D
Column: 41467_2020_16217_MOESM10_ESM.xlsx-BC_positive_module-Unnamed_3
Caption: analyzed cell populations. As demonstrated in Fig. 5a, Supplementary Fig. 3a, and Supplementary Data **7**  Supplementary Data 7

Genes (298): YJU2B, SP1, LMBR1L, LGALS9, PRDM8, GTPBP1, ZNF444, XRCC3, ADAM8, PPP1R15A, DUSP11, LAPTM4A, CUL9, USF1, RNF26, PARP10, ZKSCAN1, RPUSD1, SIPA1L1, SOCS5, CWF19L2, EMD, ANKRD10, GAB1, CLCF1, HLA-DMB, MUS81, RMND5A, HAPSTR1, PTPRJ, CD79B, LRRC56, THBS1, RCBTB1, CBFA2T3, NOTCH2, RSRC2, SAMD9, SYVN1, EEIG1, ATP6V0A1, POLR2J2, ITPRIP, P4HTM, CPSF7, CCDC97, HPCAL1, PCNX3, CCDC90B, ATAD3B, PDK2, DNAJC9, LRWD1, GPR183, SDF4, VPS41, USP33, DNAH1, HDGFL3, LAMA5, TAGLN2, OTUD5, TMEM106A, PLK2, FOXP1, MIER2, PIP5K1A, INTS6, GATAD2B, SLC7A6, PDCL, DDX3X, WASF1, B2M, SRSF7, ARAF, CLCN6, CXCL8, GBF1, MED12, TICAM1, SMU1, LY6G5B, ABI2, PLEKHM1, KDM3B, SPIN4, JUNB, BICD2, MFGE8, CDK5RAP3, RERE, POLM, ZNF496, TRIM22, TPCN1, ZNF785, RAVER1, CD72, FPGS, UPF3B, SBDS, SLU7, G3BP1, SLC25A22, RARA, YPEL5, IRF5, CASC3, NADSYN1, MVB12B, LIPA, SETD2, NOD1, FADS3, HVCN1, SPEN, DCAKD, BNIP2, ZNF318, MED1, EFCAB12, H3-3B, CREBZF, RUSC1, NCDN, RPS25, PLAGL2, KDM5C, LGMN, TRIM73, CHMP1B, NFKBID, MBD6, ADAR, CEBPZ, CLEC2D, UHMK1, ARHGAP32, CNBP, PROSER1, RABGAP1L, EXOC2, FPGT-TNNI3K, PLD2, GAA, ZBTB2, TSPAN14, NPIPB4, HLA-DRB5, ANO9, DVL2, POLE4, NPIPB5, OAT, PIAS3, UBA3, SF3A1, XPO5, MCCC1, EXOG, SIMC1, HOMER2, EIF2S3B, PLBD2, FBXL5, SRSF6, PTBP1, ZNF443, PPP2R1B, EEF1A1, SELL, RUBCN, ZNF800, LOC102723996, SF3B4, CLASP2, MOGS, ACTR2, NUP188, PDE11A, RGS2, MAPKBP1, ZBTB1, MAPRE2, IFRD1, RFC1, HNRNPA2B1, AK3, STN1, ARHGAP9, ZNG1E, AFF4, CXCR5, TP53, MAGED1, POU5F2, KLF12, SESN1, SUSD6, DYNC1LI1, IL17RA, ICE1, DBNDD1, MUC5B, AGPAT5, LENG8, C5orf24, TLR10, ALKBH5, AMFR, MARF1, SLC43A1, PLAC8, XAF1, PXDN, EMC8, USP9X, TOP3B, LILRB1, TELO2, IL6, CCDC6, USP42, PLCG1, RNF144A, LIMD1, CEP68, NFATC1, COBLL1, TP53INP2, ENTPD4, COL19A1, HLA-DRB1, ZSCAN18, CARNS1, HHEX, LEO1, TBC1D8B, PITPNM1, CSNK1G3, NLRP1, ATP6V0C, BBX, TMSB4X, ZKSCAN8, NUCLEOLIN, IQSEC1, TEX261, ACCS, ITPR1, HECTD4, FTH1, ZFP36, TRABD2A, AP1G1, WIPF1, RPL21, SLX1B, FAM222B, TMSB10, ZDHHC21, INO80E, TMEM156, RPL7, RGS1, EAF2, FTO, RBMS2, CRY1, USP47, FOXJ3, DOT1L, RPS27, CRTC2, ARL4A, SUV39H1, KLF6, SF3A2, GOLGA8N, FBXW4, PRMT9, KDM2A, YY1AP1, RNGTT, SPPL2B, ARSA, NPEPPS, ZNF28, PLLP, CLMN, PLEKHB1, KCTD7, TTC21B, NUMA1, OGA, NRDC, MAML1
Column: 41467_2020_16217_MOESM10_ESM.xlsx-BC_positive_module-Unnamed_4
Caption: analyzed cell populations. As demonstrated in Fig. 5a, Supplementary Fig. 3a, and Supplementary Data **7**  Supplementary Data 7

Genes (21): SPDYE21, DNAH14, FHL3, KIR3DL2, SPARC, NCAM1, CLMN, LPAR5, C1orf115, NDST1, SYNC, OR2A7, ANPEP, FADS1, ISY1-RAB43, CELSR2, SPDYE18, MCF2L2, TMCC3, APBA1, NFAM1
Column: 41467_2020_16217_MOESM10_ESM.xlsx-CD4_positive_module-Gene_names_in_modules_determined_by_WGCNA_in_CD4_Tcells_of_ZIKV-infected_patients
Caption: analyzed cell populations. As demonstrated in Fig. 5a, Supplementary Fig. 3a, and Supplementary Data **7**  Supplementary Data 7

Genes (343): STK10, PHF21A, ARL8B, CNIH1, FMC1-LUC7L2, NUP35, GMPR2, WBP11, SIRT2, PPP1R10, RAB11B, PAPLN, LGALS3BP, PARP15, ADAR, CDC42, UBIAD1, PLEKHH2, TTC31, UBR2, USP5, EVI2B, PDE4B, ATP8A1, ABRACL, GSTM2, APOL2, LAPTM5, MED24, PKNOX1, PI4KA, CLSTN3, U2AF1L4, SF1, C12orf57, TIMMDC1, IDH2, KICS2, CAP1, STK17B, ENSA, PPIA, MGAT4A, AAAS, SYMPK, DELE1, TMEM59, ABHD14A, RIMKLB, TMEM161A, NFYA, SUGP2, CHMP5, SMARCC2, PRDM2, RHOF, USP16, MGRN1, DAXX, UNC13D, JAML, LAMTOR3, SYVN1, SMAP2, HIGD1A, MARS2, SHC1, RAB7A, PIGC, ATG9A, SLC39A11, CTTN, GPR22, FLVCR2, TIGIT, ATP2B4, PHC3, DERL1, OSTM1, ATP6V0B, SGF29, MCC, LGALS1, TSTD2, MTMR14, COPS9, GATA3, CNOT3, BST2, RUNX3, C1orf198, PPIL1, COPS5, NDUFA2, TAF9B, CRTC1, RNFT2, IFITM1, PLLP, GATC, GTF3C5, FXYD5, WDR45, RPS19BP1, SULT1A3, SET, TCOF1, COX10, EDEM1, SPDYE6, ZNF395, ATP5MC2, ZKSCAN8, COX11, THRA, CD44, KCNAB3, SPTAN1, PNN, BTF3L4, C11orf21, SIRPB1, IPO9, ELOVL1, TOMM22, ADAM19, COPA, FKBP1A, BBS1, ZC3H3, LYPLA2, BLOC1S3, TUBB1, POLR2E, SRRM1, ARHGAP33, FCRL3, SLC41A1, ABCD4, PCBP2, MOB1A, TUBB, RIPOR1, SNRPG, BRK1, LSM12, EIF3D, LASP1, EIF4A1, CEP68, ABHD2, HDLBP, TAOK3, NUCKS1, SRP19, PDIA4, ECHDC1, PRPF18, LSM3, FOXK1, SLC25A37, EIF5A, TGFB3, TBC1D17, ZDHHC9, PRDM1, CENPC, COLGALT1, SSBP3, CBLL1, GYS1, TMEM43, SEPTIN7, RFC5, MRPL37, CRIP1, TMEM45B, SVIP, GPR174, PSMD13, POGZ, PNPO, CDS2, RNF157, ATP5MC3, PTCD1, GLMP, TNIP1, GPN3, HBB, RAP1GDS1, SCAF4, WIPF2, ID2, CAMK2D, CD3D, ZFAT, EIF4EBP2, GAN, ZNF257, APOOL, SRP14, CYB5R3, PSME3, BCL2L13, TPM3, GNPDA1, ARHGAP27, SRGAP2B, THAP4, GPR108, CCNT2, SZT2, SEC11C, ADSL, C6orf136, MRPS6, SLC2A6, PGK1, TCIRG1, OXNAD1, UBE2V1, IFITM2, PCIF1, ARL6IP5, PRICKLE3, POLDIP3, PEPD, RPA3, POLR2L, GAL3ST4, NFIA, FOSL2, CAVIN2, CCAR2, SMIM30, TKT, PSMB1, LAMTOR1, PRKACB, ATP6V1E1, PDPR, RAN, GPI, AP5M1, MGST3, RNPEP, USP11, C1orf162, SUPT7L, ZNF687, SNN, MAP1S, TBC1D10A, ZDHHC6, PLA2G6, DEDD2, LILRB3, C21orf91, HBA2, CHMP2A, MAP2K2, CCDC97, IFNAR1, GANAB, FAM222B, ATP1B3, EWSR1, ACTR6, MAP2K4, ERCC1, TMEM9B, TRIM23, YLPM1, ABCD3, SAP18, ERO1A, HSF1, NUMB, TXLNA, SGPL1, NHP2, GRB2, FIS1, TSPAN14, TWNK, ARL17A, RHOC, SIPA1L3, PSMB9, MAPK1IP1L, UBA1, HPS1, MNAT1, PPBP, LIPA, ELL, LENG8, PHF12, ARHGEF2, SLIRP, TRIM46, CTC1, RBM23, PARP3, IFITM3, SEC24B, RPRD2, MPHOSPH9, STAT2, EZH1, SRPRA, PIP4K2B, TINF2, ZNF526, PREX1, TTLL4, CLK3, ACVR1B, ADGRG1, ZNF518A, HEATR3, SEC11A, MRPL48, PSMB4, PCSK7, ETV6, MYDGF, DIAPH1, ZNF33A, RFFL, COX7C, UBXN2B, MUS81, LSM1, NOL9, PIP4P2, MFN2, DPP9, PDK1, PIAS4, MAX, MRPS18B
Column: 41467_2020_16217_MOESM10_ESM.xlsx-CD4_positive_module-Unnamed_1
Caption: analyzed cell populations. As demonstrated in Fig. 5a, Supplementary Fig. 3a, and Supplementary Data **7**  Supplementary Data 7

Genes (276): CNP, DDA1, KIAA0319L, CBX5, PPP4R3B, ADPRS, R3HDM2, ATP5F1B, SPDYE3, P2RX7, MYADM, ANAPC5, ARHGAP12, RGS2, P4HTM, REX1BD, NKIRAS2, MRFAP1, PER2, ZNF417, MIER1, TCERG1, DCP1B, MYO19, ERCC3, NUBP2, ATXN2, KCTD20, CPSF1, RPUSD3, TFAM, HGS, NUDT15, SRSF10, RETREG2, RAD54L2, BCOR, CCNC, TGDS, CLPTM1, ATG3, HCLS1, GABARAPL2, RNF40, VAMP1, BSDC1, MAP4, ZYX, RECQL, CNN2, ZNF362, SIN3A, PCM1, CORO7, ABI2, GNG10, SULF2, LY9, PSME3IP1, DNM2, CAST, GARS1, MAN2B1, GABBR1, TGOLN2, TAF11, HMG20A, HIP1R, ATP13A1, HDAC7, KAT7, NPRL3, GBP5, ELAPOR1, BRAT1, INTS6, RABL2B, VDAC2, GPHRB, CNOT9, HMBOX1, DENND1C, CCNI, ZNF548, JARID2, THRAP3, ZFP36, HLA-DRB1, IL2RG, FNBP1, CD5, PGRMC1, MBD4, KATNA1, PPP2R3C, ARID2, WBP2, NPIPB5, NUP210, NCAPD2, JAK3, UBE2Z, SUSD6, RASSF1, SLC8B1, PPHLN1, RABL2A, ZNF337, OSBPL8, GNL3, STK40, GRK2, EFCAB14, ACSL3, VAT1, ZC3H18, GABPB2, PTCH1, B3GNT2, VPS50, ARHGEF3, EPHA1, ANO9, MYCBP, PPP1R11, SERINC5, APOBEC3D, NCKAP1L, KIF3A, GMFB, ALDH18A1, GCC2, MAPK1, ATXN1, CRTC3, DYNLL1, TIMM44, MGMT, LEF1, MED15, PIGQ, NAE1, PREPL, PEX19, CASP4, MIDEAS, NUDCD1, ZNF700, CEP44, GSDMD, SENP5, DCAF1, ATIC, ABHD14B, LDLRAP1, AMD1, TUT1, ARF4, MYNN, S1PR2, TMEM243, CD3E, RGS19, FBXO11, PTK2B, FAM117A, UBAP2, MAN2B2, SLC25A29, GRPEL1, ACP5, CALHM2, MSI2, UACA, DCAF5, NUAK2, HERC5, AP3M1, DHX35, CAPZA2, ZBTB34, RAD51C, TECR, TMCC1, RNF149, ATXN2L, TNPO1, CARD11, DIPK1A, GPS2, MFSD8, PIK3CD, NRF1, TRA2B, CD40LG, UBE2D4, NBPF14, TMEM143, SEC24C, STAT3, NCOA3, ARID1A, ZBTB1, TMBIM4, DOCK3, HNRNPH1, OAT, BAP1, ACSL4, CTBP1, PIGS, AUP1, DPP8, PUM1, CYB561, DVL2, PPP2R5D, TRAT1, ILRUN, OAZ2, UBA7, BMI1, SETD5, MAPRE2, GPR171, TLE5, C6orf89, TUBB2A, RSKR, ADGRE5, IPO13, SERTAD1, SUPT5H, AFF1, CCDC86, SP2, COG5, ZFYVE26, EDC4, PNPLA8, IDI1, H3C1, ATP11B, FLYWCH1, PIK3R5, SUDS3, EIF4B, ISG20L2, SLC35F6, SLC44A2, PPP6R1, JMJD7-PLA2G4B, EMSY, ZNF557, C11orf24, RAB10, SF3B2, AP1G2, DCP1A, PFKP, TJAP1, QARS1, NAA80, VCP, PLD3, DPF2, MARCHF7, MRPL43, HNRNPH3, EFTUD2, GPSM3, MRNIP, TLN1, CREB3L2, COG1, TOR1AIP1
Column: 41467_2020_16217_MOESM10_ESM.xlsx-CD4_positive_module-Unnamed_2
Caption: analyzed cell populations. As demonstrated in Fig. 5a, Supplementary Fig. 3a, and Supplementary Data **7**  Supplementary Data 7

Genes (265): RAB11FIP5, CD74, ANXA11, DEGS1, SFXN2, USP33, CHCHD7, RAB6A, PYCR2, HNRNPUL1, PWWP3A, ARL4A, PIAS1, ZNF84, NELL2, CYB5D1, EIF4G2, GADD45B, AMN1, KCTD13, RIDA, YJEFN3, CALCOCO1, MDM4, MIER2, HP1BP3, PEX2, GIGYF1, ZBTB10, SRSF5, MPHOSPH6, BCL6, MLLT11, CTNNBL1, TICAM1, PSPN, IL18BP, SDK2, DDX60L, JKAMP, USP22, NR1D2, VCPKMT, PSTPIP1, USP15, CYCS, ANKRD17, AGPAT1, LRRC8A, PSMD6, CEP192, UFM1, PTGS1, ARFGAP1, MAPKBP1, NCSTN, EGLN2, HSP90AA1, ASNSD1, SLC25A14, ABHD13, XKR8, NAA40, CFAP20, SLC25A44, ACTR8, S1PR1, CD69, SCD, THEM4, MON1B, HLTF, SAP130, ZNF438, FCMR, ZNF573, ICE1, CCDC163, BRD8, TESPA1, YY1AP1, C1orf56, IL23A, SNX27, ZNF562, CNPPD1, KANSL1, CCDC47, R3HDM1, TMEM109, NR4A3, UCP2, TLR5, TUBA1A, ZNF23, NAA60, TSC2, TAF3, ZNF354B, LTB, COQ10B, FUS, JMJD1C, MVP, ARRDC3, DEDD, TRAPPC10, STIM1, TSPAN18, SORBS3, MAP1LC3B, ARHGAP17, HNRNPR, ODC1, SNX4, CCR7, PSMB7, ZC3H4, ZNF658, TBC1D3H, AKAP8, DPP3, INPP5B, TBC1D32, SPDYE5, AREG, PHTF1, ERCC2, DTX3L, STAT6, PNP, KIF20B, PTP4A1, CDH23, IRF2BP2, SLC3A2, MITD1, MAU2, GET4, DIP2B, CBFB, SAAL1, LCP2, EARS2, TRIM68, DYNC2I1, MVB12B, LAIR1, CA2, TBCC, TBC1D10C, CEP135, COPB2, EEF2, GPR18, SF3B1, MPC2, ATXN10, SLCO3A1, CD55, VILL, EXOC4, YPEL5, ZNF302, GPRASP1, TCF7, DDX1, BRD2, CENPK, DLGAP4, C12orf43, SLA2, SDHA, PSMF1, TRPM7, ZNF592, BET1L, PRPF40B, CMTM6, MTF2, FAM13B, HPS4, GTF3C1, SKIC3, ZC4H2, RAB1A, ARB2A, CASP2, TIMM10B, AIDA, KDM3A, ZNF708, SRP9, SETD3, EIF4A3, SNAPC2, ZNF407, ZNF260, RNF10, HNRNPA2B1, RBM12, CYLD, LIMA1, PLK2, HEMGN, USP47, USP1, DHX9, NRIP2, KLF2, MISFA, MYH9, GLG1, SEC24A, HAPSTR1, ARSA, FYB1, EPC1, ZNF25, TNFRSF1B, FANCD2, RHBDD2, SCFD1, RBM42, PLAA, SMG7, FBXO36, TMEM263, LAT, GRAP, DNAJB9, SYNGR2, FLI1, BTRC, PRAF2, RASD1, GGA3, KIAA1191, KLF12, NAGA, USP38, TTC39C, GPR183, ZMPSTE24, WDR48, HECTD3, CRTC2, COTL1, CRAT, AKTIP, PHACTR4, AP5Z1, NUDT16L1, TNFRSF13C, NOL11, GDI1, LCP1, ZKSCAN1, ZBTB33, ARFRP1, IER3IP1, RUBCN, NR1D1, CBLB, STYX
Column: 41467_2020_16217_MOESM10_ESM.xlsx-CD4_positive_module-Unnamed_3
Caption: analyzed cell populations. As demonstrated in Fig. 5a, Supplementary Fig. 3a, and Supplementary Data **7**  Supplementary Data 7

Genes (256): ZNG1B, RGCC, NUP62, XPO1, INTS10, TMEM184B, ATN1, ZKSCAN5, COL18A1, CAPN1, MINDY3, TRAPPC3, DMXL1, CD6, ATG5, ZNF770, LYSMD1, MALSU1, JUNB, DPM1, SASH3, ZDHHC18, ZNF384, SREBF2, TNF, LPP, SLC30A9, ZBTB2, TMED7, SLC35H1, ARL2BP, NFKBIA, SF3A2, UBB, ZFAND5, DTX2, CLASP1, SLC25A22, FLII, RANBP6, FLOT2, UBA5, CCNL1, IMP3, DCAF13, TRIM8, KRT10, ANXA1, CXCR5, TBC1D23, GTF2F1, SGK1, ZNHIT6, ZNF845, CTDSPL2, C10orf88, BIRC3, FMR1, MED10, RC3H1, WDR75, ACBD4, MAF1, PLCL1, PCBP4, BLTP1, DNTTIP2, ARMC1, HSPA2, METTL23, RO60, GBF1, SPATA20, ENC1, ACLY, PAF1, DCTN1, ZNF286A, ICOS, USB1, B4GALT4, WNK1, EDRF1, RASSF5, PTGER4, RSRP1, PPP1R15B, DDX3X, HUWE1, UBC, ARGLU1, CDC37, ATAD1, UBAP1, UBE2D1, YPEL3, CXCR4, ZNF763, IGF1R, LARP4B, DDX17, CKS2, USF3, IL27RA, LRP10, UBA3, TUBB4B, MSH2, NF2, EFEMP2, INTS3, GOPC, SH2D3C, ETFRF1, SMPD4, TOB1, TLE3, KDM2A, SLC35A1, KMT5A, ECE1, QRICH1, TOP3B, MOGS, BSCL2, ZNF444, FHIT, WDR45B, SNX15, SRSF7, ESYT1, POLA2, KLF6, LY75, COPS3, NFAT5, CNOT4, SSR1, BET1, OARD1, LONP2, IK, SERTAD2, G6PC3, CAMTA2, FTH1, TP53RK, ATXN7L3B, ENG, PPME1, DECR1, DPP4, VEZF1, TMEM204, ZFP36L1, ZNF317, HAT1, IFFO1, DNASE1L1, AGK, FMNL3, OGT, SMARCA5, H3-3B, NBPF26, MAVS, CTNND1, IMPACT, TRAPPC11, IER5, PHC1, ADTRP, SLC12A6, PXN, RNFT1, PLPBP, SMARCB1, CLK1, HAUS5, UBE2O, TMEM209, C12orf60, CUL1, ARID5A, SP1, BIN2, HSF2, TMPO, DDX39B, HS3ST3B1, B9D2, AP1B1, SELPLG, TMC8, PSMG3, MLF2, EEF1E1, ZNF563, TMEM175, C6orf120, CAPS, SPATC1L, ABHD10, FAAP100, MRTFA, WDR36, ZNF681, NIN, NOL10, ERCC5, DUSP1, MAGED1, METAP1, TAF6, FOS, FAM107B, ENGASE, ZNF721, MATR3, GALNT11, KIF5B, CCDC141, USP4, DROSHA, ITGA5, GPCPD1, INPP5K, ODF2, SYNCRIP, KCNA3, CBX7, DAPK3, POU2F2, R3HCC1, AGPAT5, HSPA9, LETM1, DOHH, CHMP1B, CASP7, PROSER1, DNAJA1, ENTPD4, SENP7, CELF2, CD247, RPL30, INTS9, VAMP2, SLC35B3, BAG3, LIG1, ZNF207, SLC38A2, LIX1L, SF3A1
Column: 41467_2020_16217_MOESM10_ESM.xlsx-CD4_positive_module-Unnamed_4
Caption: analyzed cell populations. As demonstrated in Fig. 5a, Supplementary Fig. 3a, and Supplementary Data **7**  Supplementary Data 7

Paper: PMC7229207 (part 1 of 8)
